Paper: PMC7272322
Gene lists read by software from the paper's tables and supplementary files (Rummagene). Names were converted to human gene symbols, whatever the organism studied; row order is not kept.

Column: 41436_2020_Article_757.nxml--Gene_s
Genes (16): ANKRD11, DNAH8, DNAH9, DSG2, FLNC, KMT2D, MYH11, NEXMIF, NIPBL, NOTCH1, NR2F2, POGZ, PTEN, PTPN11, PURA, SALL1

Column: 41436_2020_Article_757.nxml--Gene
Genes (8): CDC42BPA, FGD5, SMARCC1, TLN2, TPCN1, TRPM4, UBXN10, VASP
